Paper: PMC10253519
Source: Rummagene, which extracts columns of genes from supplementary tables. Genes are given as human symbols even where the study used another organism, and not in the table's order.

Column: ijms-24-09453.nxml--Parameters
Caption: in this study were designed, synthesized by Takara Bio Inc and are listed in **Table 2**  Sequences of RT—real-time PCR primersSTAT3PIAS3SOCS3SHP1SHP2Bcl-2CyclinD1GAPDH
Genes (6): BCL2 GAPDH PIAS3 PTPN11 SOCS3 STAT3
